Gene lists read by software from the paper's tables and supplementary files (Rummagene). Names were converted to human gene symbols, whatever the organism studied; row order is not kept.

Genes (2260): KANSL2, XAF1, BCAP31, ARHGEF12, EGF, SKP1, L3MBTL1, PTPN12, MTURN, IVD, FNBP1, EIF3E, RAB5B, RAB1B, RAC1, NSD3, DDX27, RBM39, UBR5, MFSD2B, CWC25, RPS6, ATG16L2, ACOT7, ZFAND5, PATJ, LAPTM4B, MICU1, MFNG, EXOC1, TMEM131L, NAA16, NUP133, CD48, MFAP3L, MARCHF2, RPS3, CLIC3, ZC3HAV1L, NCOR1, KIN, ATRX, CAPN11, ABCC4, ANKRD13D, ARG2, GNL2, RPL35, EIF4G1, PAN2, TNRC6B, CLK3, CLMN, DOK2, RBM10, STMP1, NAAA, COTL1, CPLANE1, TAF1, PTPRN, MTERF4, CPQ, OSBP2, ANKRD36, PPIL4, FUBP1, SNX3, UBL7, CDC25B, TMEM258, IFNGR1, ATP6V1E1, EEF1A1, CLEC2B, SLC22A23, CTNS, SRSF3, PTPN4, AKIRIN2, BOD1L1, EPS15L1, THEM5, MTIF2, AAAS, RSU1, WDR13, TRAT1, YWHAE, TMEM204, NAP1L1, GPN1, CLEC16A, PRMT2, FCRL6, ZFC3H1, FXYD3, PRDX2, PUM1, HBE1, SOS2, DHX30, CDK7, MSL3, LCK, HSD17B12, PRDX1, STT3A, LYAR, CRLS1, DDX10, STIM1, LY6E, SLC20A1, PRDX4, PGK1, UPF3B, INTS3, MOB1A, COMMD1, RPS3A, ITM2B, MRPL9, CD59, SLC6A6, CYB5D2, FOXP1, PTMA, HSDL1, TBC1D10C, UBE3B, PDLIM1, CPED1, EIF2A, ARID5B, DIAPH2, UBA2, CD27, FSTL1, TAGAP, KAT7, SMOX, MRPL24, PHKG2, MBD4, ANAPC5, TPR, ADAM9, ETFRF1, FAM133B, TBC1D15, PFDN4, ASH1L, LDAF1, ELP2, RAB32, TXN, CD226, SUSD1, MAP1A, CLU, HSPE1, BTAF1, VPS26C, UNC50, SRRM2, STT3B, NT5C3A, SERPINA1, MRPS21, WDFY4, KNTC1, SIRT2, NIPSNAP3A, RDH11, MIA3, COP1, SNRPE, MARF1, LIMS1, DNAJB6, TYROBP, AKAP13, RIGI, C11orf58, EXOSC10, UBR1, MYO9A, LRRK2, CSTPP1, CEP152, CTDSPL2, DEFA3, GNG2, DMTN, CERT1, PTK2, TCERG1, FHL2, PPIA, EIF2B3, THADA, RPL21, YPEL5, NUDT21, DMAC2L, CYB5B, PKN1, LARP7, EIF3G, NDUFB11, MGST3, VDR, PSMB10, SHPRH, VAPB, ITGB2, VDAC3, TOMM7, SERPING1, CCR7, SKAP1, SDCBP, LGALS8, TSPAN3, MZB1, CFAP161, TCIRG1, CD79A, PGRMC1, RPLP0, SUN1, CD151, ZNFX1, NUP210, TMEM50A, RNF213, CGGBP1, UBE2R2, ARF5, KCNMB1, HVCN1, MTHFD1, DPCD, NSMCE4A, F8, CEP44, SRP72, FOS, GBP5, NR3C1, TMEM106C, ATR, TAF1D, C12orf75, RNASET2, NUMA1, AKTIP, C1orf162, PDE5A, NIPBL, TTC7B, NDRG3, CHD8, IFI27L2, TUBA1B, WDR46, NELFCD, TMED3, HACD4, IL7R, METTL17, OAZ1, SYNCRIP, SKIC8, ABCC5, CD3D, UBTF, RANBP1, MED23, MSANTD3, CXXC1, HIPK2, PIP4K2A, EED, CST3, RACK1, SLC11A1, CDC42, DRG1, SLC35D2, MOB1B, PRKCB, IK, ATP5MK, GZMH, REV1, CETN2, EIF5B, SYNGR2, DHCR7, LEO1, COPS3, NOC3L, TBC1D23, LRPPRC, CLNS1A, TUBB2A, RPL11, CRELD1, SRSF6, COQ4, LSM1, IRF3, AK3, CRAT, ATIC, TDP2, PGAM1, ARAP2, SNRNP27, IPO11, SAT1, ERC1, AKAP9, RPL3, BARD1, RBM17, HEATR5B, RAB6A, APMAP, TNFSF10, USP25, CAPZB, TMEM43, LSP1, TPM3, PFKL, DYNC1H1, HDGF, TDG, ANKRA2, PPIH, TMSB15A, TRPM7, NUTF2, U2SURP, RPL35A, HLA-DMA, LGALS12, ARB2A, AOAH, BNIP3L, AP3B1, PCNT, TMX3, ABHD4, TES, IFITM2, IMPDH2, TBXAS1, GOLT1B, RPL34, NAA38, ADA, MBNL3, MYDGF, GSTM5, RBM26, MGAT4A, SSRP1, PRKAR1B, STAU2, VIL1, BAZ2B, HMGB2, TGOLN2, KANSL3, CALCOCO1, SKAP2, SGMS1, AQP10, SREK1IP1, RAB10, FASTKD4, TAGLN2, MPST, NTAN1, ADD3, NLRP1, PAIP2, NCKIPSD, CXCL5, TEP1, GSTO1, CD44, GPR108, ABCF1, SAAL1, UIMC1, FAU, FMC1-LUC7L2, ADAM28, FUS, SERPINB9, TMEM131, CASP6, YWHAQ, DNAJC16, DAP3, XAB2, HNRNPD, RESF1, RPS11, MAP1B, ANXA3, S100A4, ZNF438, OSGEP, MRPL39, RPS7, STK40, SSX2IP, POLR2F, ASNSD1, FTSJ3, QTMAN, NKG7, RPL30, APRT, STAT3, UBXN1, CARD16, TMEM147, POC1B, HPF1, NCKAP1L, PPDPF, MEPCE, TNS3, PTPRC, NUP107, GK, MMS19, SLIRP, LYPLA1, RELCH, SCOC, SLC50A1, DYNLT3, DSE, TTC39B, SNX6, PCTP, MYO15B, PBRM1, COX7C, RHOBTB3, BMP6, DNAJC13, IL32, ERP29, ZC3H15, MAGED2, TUFM, RBBP4, LMAN2, CEP85L, NPRL3, FAM177A1, CARD8, SLC25A36, UQCRC2, BSG, FHL1, SORD, MDN1, ISG20, ANKRD44, EIF3B, RASA2, SERPINB6, ARL15, PTGES3, TBCA, AGO1, FARSB, COMT, FSAF1, ASAH1, LMLN, BIN2, FCMR, TBC1D13, SCN1B, KIAA1191, CPSF1, LRP12, ADGRG1, DAPP1, WDR1, PBLD, GART, SLC25A6, SRSF11, ATG9A, RNMT, TM9SF3, RNF11, BBOF1, YWHAH, DNAJB12, ANKRD17, RTN2, TSPAN2, PTGS1, TIMP1, PWP1, N4BP2L2, AAMP, RTN3, GNB5, CLEC2D, USP7, STX7, LY6G6F, MKNK1, SELENOH, RPA3, DOCK8, CLN8, MAST4, TGS1, ODR4, VNN1, PSIP1, CPNE5, SAT2, PHKB, TBPL1, TFIP11, DHX29, CCDC25, RASA3, MYL9, MKRN1, TPI1, ST6GAL1, AZIN1, H2BC12, MFAP1, ACTG1, COX5B, HMOX2, SP140, ARL2, PRKAR2B, CDC37, NRBP1, BLTP1, R3HCC1, GUK1, TTLL7, MMD, DDX46, MYL12A, N4BP2L1, UTRN, TRMT13, RPL7L1, MS4A1, NDE1, ACSBG1, ACIN1, XPC, OXNAD1, BBLN, ISCU, RHOC, SYPL1, IDS, RPL36AL, FCGR3A, ARHGAP15, ARHGAP18, C6orf62, SUPT16H, EGFL7, RPS12, ARSA, DGKG, ELP5, PRPF39, BLTP2, GZMB, IP6K2, PSMC6, SNX29, GRAP2, PKM, UBB, C1GALT1, AIP, VAMP8, FKBP2, CUL2, BDP1, CYTH4, PPIB, LARS1, SETDB2, SNX1, ID2, GABARAPL2, CALR, UQCRB, MTOR, PRDX5, ENKUR, LILRB1, TRAF7, LGALSL, ITGB7, RPS13, RABGAP1L, EEF1D, SEC24B, TMEM219, PKHD1L1, DDX60, THOC6, LYPLAL1, KRI1, ARHGEF1, PRKAR1A, ENO1, EWSR1, SRPRA, CFP, BST2, BCLAF1, H3-3B, RGS18, DROSHA, TPM1, LIPA, TIA1, MAP1LC3B, DHX36, HUWE1, PLA2G12A, CD3G, GNPTAB, FAF1, ATP6V0E1, PCM1, EZR, MS4A6A, SLC9A9, ABCA5, APOBEC3C, TALDO1, RSPRY1, CTC1, TEX9, SRPK2, RAD23A, RPAIN, SLC38A1, CYC1, TOR1AIP1, PSAP, ADSL, KLF6, CEP95, DEDD, CSNK1A1, HSPA8, APOBEC3G, RPS23, TNFSF4, VCP, TKFC, RUFY1, DUSP6, SMARCB1, MAP3K7CL, DAP, CDK5RAP1, EIF2AK1, CLEC12A, MOB2, CD63, NSA2, PPIG, IKBKG, KLRD1, APLP2, AP3D1, TMC6, SUPT20H, TMEM179B, UQCRC1, NUCB1, HSBP1, IL2RG, PGGHG, MTMR2, ADIPOR1, MCUB, CNTRL, NPEPPS, ANP32E, SH3GLB1, GLRX, POP5, PTPA, DUT, SGF29, MRPL1, IVNS1ABP, NXF1, ARHGDIB, HSPD1, SMC5, NCAPD2, ARGLU1, ANO6, TRIM33, HADH, ZCCHC17, EHD3, SYF2, PDIA3, TCEAL9, ASB8, MRPS23, RBL2, DNAJB11, PPP4R3A, EIF4E2, FCER1A, FOSL1, FUNDC2, DDX17, CWF19L2, VPS36, AGBL5, PRPF38A, TUBA4A, EIF1, CHD1, TUBG2, TSG101, NDUFA12, RABAC1, RGS2, XRN2, KMT2A, GLOD4, RPL29, PHIP, SEC63, UBL4A, RPS15A, NUP214, PF4, TSC22D1, NAPA, EIF3H, ZCCHC7, MRPL37, SRI, PFKM, CBLB, PIM2, CMC1, RPUSD3, CPVL, SH3BGRL2, SIAE, EIF3D, GLA, CCDC66, MAP4K2, MPHOSPH10, DICER1, RAB29, ZDHHC4, NKAP, HEXB, CNOT2, MLH3, RNF14, MAN1A2, CA1, NDUFAB1, SLC10A3, LUC7L3, SIVA1, MED16, GUCY1B1, SEMA4D, RPS16, GIMAP7, AP1G2, RPN1, RPS21, RIT1, NDUFA1, LSM7, TLR5, RPL14, CYBA, PDGFC, RBX1, DRC8, SLC44A2, MTF2, WIPF1, SPOCD1, RPS27, NFKBIA, APP, PBXIP1, IWS1, PLAC8, VPS13D, TRIM13, HSH2D, ABHD5, DYNLRB1, RNF6, LBR, QRICH1, GADD45A, RB1CC1, PRDX6, PYGL, DHRS3, SUGT1, AUP1, NOP53, CAPN1, TRIM58, FAM32A, RGS10, CRYM, SEC11C, ZFAND6, HTATSF1, SF3A3, F2R, HPSE, KPNB1, ATP1A1, JAM3, ALG5, MBD5, STARD3NL, ANKRD28, G3BP2, M1AP, SSR2, SPX, CUTA, CTSH, SVIP, LDHB, CCNG1, PARP1, UQCR10, NLRC5, GOSR1, MED13L, NDFIP1, PLXDC2, CNN1, NKTR, MLC1, TMX1, MLLT3, VPS28, TTC3, PLA2G4C, LTBP1, LXN, MRPL11, SPINT2, ATP5MC1, RAB4A, ATP6V1A, ATP5MJ, SAFB, HCFC1R1, POLR1C, DAB2, EIF2B2, SRP14, TOM1L1, PPM1N, ARMCX3, EIF3L, USP39, SNX14, NIPSNAP3B, EEF2, FYN, HLA-A, MITF, SEC14L1, ESAM, IFRD1, KCTD20, ECM1, CD86, TXNL4B, PSMB4, ZSWIM7, MYEOV, HBG2, USP15, TMX2, PGD, ISCA1, RPS29, SMC6, SF3B2, BRIX1, UBL5, AP1M2, L3MBTL3, DCTN4, CCNDBP1, ACCSL, NUP155, PRKAB2, PSME2, NDUFV1, SMCHD1, RFC1, NHP2, EP300, HSP90AB1, ARPC5, BCL2L1, H3-3A, C15orf40, CASP4, SP2, NNT, PCSK6, PTPN22, LDLRAP1, BRD4, RPS24, PCNP, HBQ1, HLA-DRA, ATP6V1F, GON4L, BEX3, CDK5RAP2, ITFG1, PYHIN1, FCER1G, RSPH1, ERGIC2, SP100, SPTAN1, UBLCP1, NASP, CRYL1, U2AF1, BABAM2, PSMD2, CSF1R, RPS18, ETFB, HPS1, TMBIM1, IPO5, PLEKHB2, PTCRA, CDKN1A, TUBB, GPSM3, CDS2, MFF, TNFSF13B, CREG1, USE1, TREML1, GNL3L, DENND5A, SH2D1B, RHAG, CCL5, AMN1, RPL7A, GBP2, STAT4, MAP2K3, KLRF1, EMC7, LILRB2, ZNHIT3, SMC1A, COX6B1, VIM, MTMR12, TSPAN13, PAK1IP1, MEAF6, LAMTOR1, SON, RAB31, REST, NUP205, ZRANB2, AGGF1, MIIP, RFXANK, ERCC3, LOXL3, PTPN6, RORA, SSBP1, FAM162A, PRP4K, HELQ, SNRPA1, ANKRD11, CD19, SRRT, ARHGAP26, SMAD2, TOP2B, ELK3, MTDH, ORAI2, SPEN, PLAAT4, SPG11, EIF4B, VCL, SWI5, LCN2, MGLL, WBP2, SIGIRR, CCNL1, APBB1IP, CMC2, PPP1R21, OSTF1, GLIPR1, EFHC2, ENTPD5, FBL, TPM2, PDCL3, QSOX1, SMARCAD1, PSTPIP2, CHMP1A, STRAP, ATP6AP2, IFITM3, HARS2, DHX16, GZMA, CNOT8, TLE5, SOD2, IDH3B, ZNF185, CEP57L1, PARK7, POLR2E, B4GALT3, SRSF7, SNAP23, GP9, H2AC6, ATP9A, TARS2, CCT5, TENT5C, LEF1, PDE2A, CREBBP, CWC15, HMGB1, GFI1B, CALU, THOC1, ITGAL, PLTP, COMMD6, KIF13B, PACSIN2, TST, MRPS18B, ESYT1, PLOD2, TMEM140, ARF1, UBAP1, MADD, IQCB1, GTF2H5, NAA50, ENO2, RNPC3, SLC25A38, NPM1, MIF4GD, CEBPZ, DDX56, DSTN, MBNL1, NR2C1, SMARCA5, NOL4L, RPL39, UNC45A, BRK1, POLR2B, CTTN, MORF4L2, EIF4G3, DDOST, RBMX, CEP290, FARS2, TMED4, DENR, NID1, CCNL2, GPATCH11, MPIG6B, RPS8, INTS11, SSB, PDCD5, XPA, UGP2, RABEP1, HLA-DRB1, ANKRD26, CFAP36, TMEM208, TMSB4X, LRP10, SLC17A5, CTNNAL1, CWC27, RNF24, DTNBP1, GNAS, STOM, RGS6, SF3B1, CTNNA1, TARDBP, NGDN, ACAP1, CALM1, ADI1, POC5, EIF1B, R3HDM4, CMIP, SELPLG, TCF7, ALDH9A1, DRG2, GPATCH4, NDUFB2, RNF115, TMBIM6, CWC22, PRELID2, SNRPF, STX8, PUM3, HLA-DMB, IL16, DCTN2, TRRAP, CORO1C, PRUNE1, SERINC3, IGSF6, HNRNPA3, BCCIP, BAZ2A, MAD1L1, THYN1, NRDC, KIAA0513, CDC42SE2, RCOR3, WDR26, MORF4L1, AATF, CARS2, CCDC174, STAT6, TNKS2, ZCRB1, TMSB10, NAXE, MSN, HERPUD1, AKR7A2, PPP1R2, ERAP1, LTAP1, PNPT1, TBC1D20, ANKRD36C, EXOSC1, PILRA, LAMP2, TMEM91, DCLRE1C, NOAZFP, MCM2, DCP1A, LAIR1, AKIP1, SH2D2A, ERAP2, HCLS1, CDKL1, TMEM40, ALDOA, TEX264, PLAAT1, MINDY1, PCP2, GOLGA7, COPZ1, VCF2, METTL22, CCNY, PSMA5, VAMP7, SETD5, PHAX, SSR4, RPAP2, ITGA2B, GIGYF2, RAP1GDS1, NFE2, DDX55, RPL27, FASTKD2, SMG1, TRAPPC9, KIF22, HIBCH, SMPD1, ARAF, GDI1, BIN3, LTN1, SMARCC2, MRPS9, IARS1, HSPA4, AP2M1, PTPRA, BRWD1, PCYT1B, TMF1, XPNPEP1, MRPL21, FAF2, SUSD3, CGRRF1, PDIA4, GNL3, RPS15, ETFA, CHMP6, AFAP1L2, S100A6, ATM, TTC17, SAP30BP, HSPA9, HOMER2, CIAO2A, INPP5B, SCAPER, OST4, NFATC3, VWA5A, PIK3IP1, HNRNPM, PHF6, EPC1, OGT, CDC42SE1, RAB8A, CTSA, DNAJC4, SEC16A, SLU7, RPL31, ARL6IP5, CREM, CALM3, CD160, UTP6, FLNA, MRPL52, DIS3, SH3BGRL, PDCD10, HNRNPA1, MAPRE2, NDUFS4, UQCRH, DPY19L1, BLTP3A, SHKBP1, SYMPK, CRBN, NOP56, YTHDF2, RPL36, VDAC2, SFSWAP, MCTS1, ILF2, TRAPPC8, ACTB, GLUD1, BAD, TRAPPC3L, TUT7, GPX4, GNLY, CENPC, CAND1, ANO2, LRP1, ANKRD36B, EHD1, ZYX, SEC61B, LYRM1, MRE11, WAS, TRIP11, VPS37A, ATP6V0D1, STK10, DRAM2, DKC1, SERPINI1, THEM4, CASP8, SYTL3, SNRPD1, PSTPIP1, STX1A, PNP, UFD1, RPS2, CDK5RAP3, CAMTA1, BRD7, ODF2L, CARD19, PEAR1, LIMD2, RNPS1, SRGN, NAPG, SPIDR, GDE1, INIP, HSPH1, UBC, IFNAR1, AP2S1, FCRL3, GPI, MDM4, SPTLC1, INF2, TYK2, RPS14, KLRB1, HK1, CANX, IL27RA, EIF5, EIF3M, WDR75, TUBB6, ROCK1, GASK1A, ICAM3, RRAS, RHOT2, WASHC3, TSC22D3, PHTF2, HINT1, SUCLG1, ARNT, MRPS15, SP140L, PRPF31, SNRPB, HK3, TOMM22, PTP4A1, AP2B1, RPSA, SASH3, KHDRBS1, RPL7, NEK4, TPP1, ATOX1, AGPAT1, SNRPG, UBXN2A, DOCK10, MYL12B, NSMCE1, FCN1, GCN1, HNRNPDL, TPGS2, PIP4P2, ARPP19, RHOH, BCAS2, PREX1, RTF1, RPS27A, SMTN, RPL19, TPM4, VIRMA, CTSW, NOL8, PPFIA1, TMEM167A, ZRSR2, ECE1, RBM8A, CD300A, CCDC186, DPY30, MTFR1L, COXFA4, TRMT112, THRAP3, CYB5R3, RPS4X, IARS2, PARP8, TMEM185A, NINJ1, AKAP19, SGK1, PNKD, SELENOW, GAPDH, TRAM1, FGR, SEC23A, MPC2, NFIB, CNPY3, CCDC141, NPL, TMEM50B, LIG1, MORC1, LSMEM1, PEF1, CNBP, MRPS5, ZC3H13, PSMD6, CD74, PHACTR2, MAPK1IP1L, RBM18, MEA1, SNRPD3, EZH1, CAV2, HNRNPU, MINK1, CASP8AP2, TRAPPC4, PBDC1, ACTN1, FMO5, DPEP2, KLHDC8B, CFLAR, ABCD4, CDC40, PLP2, CMTM5, RICTOR, RPL18A, GGNBP2, RBM5, ATP11A, GGA1, RPL37A, SAMD3, RPL37, MON2, ATXN2L, ARMC8, LSM6, FKBP11, RPL22, STK17B, YLPM1, C12orf57, NADSYN1, MTHFD2L, LIPH, PIK3CD, MCM7, RHOA, ARLN, CD3E, NCOA4, G3BP1, EEF1B2, ATP6V0A1, PNN, PLCB2, TRAF3IP3, PTTG1IP, RPS25, CD53, ZZZ3, SLC25A3, STAB1, TXK, FCER2, CYTIP, TUBB4B, RFC4, PPP2R2A, COMMD7, DMTF1, ARPC1B, NSMAF, PDCD11, ARID3B, NAGK, MYOM1, SERF2, ATP6V1B2, NCOR2, FABP4, SAMD9L, PHB1, CEP20, FRG1, HERC4, RPL5, GET1, BIRC3, SMS, GPAA1, PPM1A, OR2B6, ANKZF1, RILPL1, MAOB, SRSF5, CD84, CORO1A, DYNLL1, UBE3A, PF4V1, LMAN1, BAG6, ACRBP, BIN1, DCAF6, FBXO38, DOCK11, SPDYC, DDX1, UXS1, ZNF778, TFAM, CAPN8, STMN1, VCAN, ALOX12, PPWD1, ATP5MC3, LEPROT, ATP5MC2, PHB2, ZFAND2B, HMG20B, ASNS, TAX1BP1, IFI27, IMP4, WDR70, CCND3, LUC7L, UBQLN1, TRIM28, TTN, PHF21A, VAMP3, GIMAP5, ABI2, XPO6, TANGO2, FAXDC2, CLPX, HOPX, CCDC88A, CALM2, MAN2A2, IL10RA, HTATIP2, ITM2A, SOAT1, CENATAC, SLC40A1, SZRD1, GTF2A2, NOSIP, MPL, CHLSN, TUBB1, YIPF3, WDR7, MYO1G, RAB11A, CDC5L, CAMK4, EIF2B4, GPX1, RPL23, AIMP1, NSUN2, CHD6, AP3S1, TNPO1, SIDT2, HSP90B1, MAP3K1, CD99, RPLP1, SERPINB1, PLEKHO1, COPA, SPAG7, REXO2, RPS26, ACER2, CCL4, CHMP5, MICOS13, AP1S2, UBAC2, CYB5R4, HOOK3, RPL8, BRD2, UBE4A, PA2G4, CETP, GMPR, UBE2L3, EEA1, RPL12, STX4, HSP90AA1, UBE2D3, RAB6B, ATP2B1, RPL27A, CUTC, BIRC6, ATP5F1A, NIFK, MYL6, DNTTIP2, PABPC4, MRPL55, RPL32, MBOAT2, MICAL1, VPS26A, SELL, SUMO2, FXYD5, RSRP1, PRPF40A, FBXW5, RPL28, ELOVL7, OTUD5, MRPL13, INTS10, RASSF4, ARL1, MED10, GSTM3, ITPA, ATP6V1G1, WDR33, SERBP1, PCGF5, CD82, SELP, RIF1, DAZAP2, JMJD1C, SBDS, MPP1, PCF11, CLK1, CLEC1B, GGTA1, NPRL2, CAPZA2, NBPF10, SORL1, CYCS, PPP1R14A, ZAP70, GSN, TLN1, KRR1, TCTA, EAPP, STING1, ZNF106, SNRPB2, SLC4A1AP, FTH1, CENPT, PRKD2, NKIRAS2, UVRAG, NPTN, PCMTD1, TSPAN9, SHOC2, YWHAZ, PRKDC, GRTP1, MRPS7, RAB11B, C12orf76, GSTM4, FECH, BLOC1S6, NDUFA5, FIP1L1, CFL1, RSL1D1, G6PD, OCIAD2, NACA, SH3TC2, PLIN3, ESF1, NT5M, NUCLEOLIN, LGALS3BP, YIF1B, FTL, HDDC2, H2BC11, MAP3K8, PPA1, LEPROTL1, HSPA14, BUD23, CNIH4, VEPH1, PARVB, RBPMS2, CHD1L, DNAJC10, B2M, SFPQ, EMCN, SH3BGRL3, SLC66A3, MCUR1, ACP1, DBI, ARHGAP9, BCAP29, NME4, KIF3C, UCP2, LGMN, ANK1, PFDN5, HMGN3, MYO1F, LRRFIP2, PMPCB, ACTR10, AMFR, TADA3, APEH, PPP1R10, RALGPS2, ABCC3, SNAP29, TOM1, GRB14, RPL38, RAP1B, EML4, SYNRG, KATNAL1, SAMM50, PADI4, ABCB7, PRTFDC1, DDX21, BAP1, PDLIM5, ACER3, USP33, TMEM230, DENND2D, SSBP2, GP6, PAXX, ZNF638, MED4, CCT4, BSDC1, TM4SF1, MMP1, EIF2AK4, TFPI, GLG1, XRCC5, SECISBP2, CD4, JAML, HLA-E, HLA-B, F13A1, PARVG, SFXN3, KLRC1, RPS9, FKBP1A, SMAP2, PCMT1, TSPYL2, EMG1, KDM5A, NDUFA6, SMARCA2, RPL18, DDX39A, MTPN, CD79B, GNG11, USP3, MATR3, ALOX5AP, TOLLIP, MRPL20, CR1L, RAB13, THBS1, CYLD, PTPRE, UPF3A, EXOSC8, CMPK1, CD2, TOPBP1, KIFAP3, SRRM1, ZBTB16, ELP1, MRPL22, ANXA6, DCAKD, TUT4, MTO1, ZNF346, ATP5ME, HLA-F, CST7, INSIG1, GATA1, RPL10, HIGD1A, DHX15, CTDSPL, MPHOSPH8, MCEMP1, TTC14, TTC33, RPF1, GTF3C6, EIF3K, MSRB3, SRSF2, GCC2, ARPC2, PRPF3, MYCBP2, VAMP4, PTCD3, SLC25A30, SMIM5, KATNB1, RSRC2, P2RX1, TRIQK, MTRF1L, CLIC4, CEP350, GRK2, OSTC, LYST, LSM2, C21orf58, CLK4, NFKB1, RBM6, ZDHHC12, FAH, TPST2, DMAP1, LMNA, SCYL2, NUDCD2, PNISR, CCT6A, LY9, DGLUCY, IQGAP1, ADCY3, EBP, LANCL3, IFI27L1, RPLP2, CYTH1, CIB1, KMT2E, NELL2, STXBP2, HSPA5, SMARCA4, TPT1, ILF3, CD55, RPL24, KDM4C, BRD8, ITGA4, MARCHF6, WIPI1, CYB5R1, NAT10, LAPTM4A, PTPN18, LTV1, CERS2, GTF2F1, GTF2F2, GOLGA4, EXOSC4, ARF4, CUX1, UFL1, RPL6, MYLK, FYB1, PTGIR, CALD1, DNAJC19, KTN1, TBCB, MAPRE1, DBNL, ATF4, RPL13A, SNCA, RAB28, ARMCX6, RANBP2, ITPRIPL2, VPS13B, AP1B1, CCT7, MYO3B, ERMARD, NOL12, USP16, CMBL, TRPV2, PPP1R18, LSM5, HM13, PIBF1, XK, TMEM164, FRMD3, NUP42, ARID4B, STON2, RALY, CTSS, PDK3, ATP6AP1, SNRPD2, RPL10A, RAB37, NUP153, TXNL1, MLXIP, PTP4A2, RIOK3, ANXA1, USP8, ITK, ARHGAP6, CAP1, UNC13D, TRAPPC2L, NQO2, BROX, ATP2C1, SMARCC1, FCHSD2, PDIA6, HYAL3, FCGR2A, MFSD1, ACCS, PHF3, METTL5, ADK, RPS19, DCXR, LTB, PPP6R1, ABCF3, TXNIP, TSTD1, ME1, EIF3F, PYGB, PRKACB, SP110, PDLIM7, RPS20, ERGIC3, ANTXR2, SSH2, TIAL1, VPS13C, VPS8, CAPN2, DCUN1D1, HSPB1, TMOD3, PTPN2, DGKA, BUB3, MEIS1, ZDHHC6, WASF1, IBTK, RNH1, SUMO3, ARHGAP30, SCP2, GSTM2, NOP58, HEATR1, CHD2, GET3, RAB7A, CRLF3, NOL11, NPC2, NUP88, OPTN, CCDC12, CCDC69, DPP4, GIMAP4, DENND1C, PRPF6, HBG1, SRP9, MAP4K1, YTHDC1, RPL23A, ASCC3, NDUFB1, AFF4, SLFN5, MNAT1, PIGK, SQSTM1, SYNE1, DDX18, HAX1, UBE2B, BECN1, ATP5IF1, SH2D3C, TMEM11, ZNF367, DDX5, PFN1, FMNL1, ZER1, MMRN1, LRPAP1, FANCA, SYNE2, DDX24, GLUL, NAE1, TMCO1, UBE2J1, SPARC, BEST3, ITGB1, BTF3L4, PPBP, SEC11A, HECTD1, NCOA7, IFI16, SLA2, NEDD9, CCDC57, MITD1, PFDN2, RBM25, PSMA3, PRSS50, RPL9, HDAC3, CSF3R, GPR137, VAPA, CYP20A1, FKBP8, RPS28, AGO2, ARPC1A, DERA, RPL22L1, CAVIN2, PEX3, SREK1, PPT1, ATP5MG, C1orf198, FBXO7, SLC38A12, TRAPPC1, EPRS1, IRF1, EBNA1BP2, PRPF38B, NT5C2, ABTB1, AIG1, POLR2G, GFM1, ADA2, NBPF3, CD36, RNF19A, GNAO1, RBM28, CD69, ITSN2, PRUNE2, EXOSC9, TBC1D4, SAFB2, FERMT3, RPL4, SNRNP200, TCTN3, ATP5PF, BEND2, PSMB8, CSDE1, MYH9, PKIG, FCGRT, RHEB, FNBP4, RPL13, SART1, EIF4G2, MCM3, NRGN, TMEM154, MPPE1, FLII, PROS1, ATP5F1E, HBD, MCM6, EIF3A, VPS11, NDUFAF3, EPB41, ICAM2, GTPBP4, NDUFS3, ARRB1, RPS5, TOMM20, ANXA7, NENF, BPTF, TGFB1I1, CD163, SELENOS, ABLIM3, ARID4A, INPP5D, TBC1D9B, NOB1, DNAJC17
Column: mmc6.xlsx-CRC-Unnamed_1

Genes (525): GOLM2, RPL6, SEC14L1, ARF1, MMP8, RHAG, RABEP1, EPS15L1, WDR1, GAPDH, RP2, GPBP1L1, PCSK6, S100P, COPA, MGLL, RPS3A, SELENOH, COMMD6, CHL1, NDUFA12, RFX3, PSMB10, WBP1L, MFN2, THBS1, SRSF6, HLA-DMA, EEF1A1, NRDC, SERBP1, CD84, TRAPPC4, ARG1, VWF, CUX1, SLC44A2, TIA1, DUSP3, UBC, RBM42, SIPA1, ACSL4, ZNF185, ABCC3, VPS8, RABGAP1, SAMD4A, STOM, TPP1, MPO, KATNAL1, MOB1B, SEPTIN2, DLST, NDUFS5, MMRN1, SRGAP1, CDC42BPA, MARCHF6, ACAP1, PFKP, COL6A3, CAVIN2, ATG9A, LY9, LPP, NT5C2, PKM, ACTN1, PTPA, PYGB, PRKAR2B, PTPN12, RPL21, GK, TP53I3, AGO1, TCF7, SUSD1, UBE3B, KMT2E, CLIC4, TBXAS1, MSN, PIM2, MBNL1, TNFRSF25, MICU1, ARMC8, DHCR7, ATL3, TRAF3IP3, DOCK1, FAR2, GUCY1B1, CORO1A, ZNF367, MYL9, CCNG1, LTB, SLPI, RPL8, PTPRA, MPIG6B, TRMT13, S100A8, FSTL1, ADAM12, APP, EPS15, EEF1B2, SLC44A1, DNM1L, OGDH, AK5, MAN2A2, RPL13A, PIK3CG, ALOX15B, LGALS2, WASF1, MED12L, FASLG, ELK3, CHIT1, DMTN, ID3, IRAG1, PHTF2, ITGB3, STIM1, RPL12, LRRFIP2, ELANE, KIFAP3, ANKRD28, GSAP, ANO6, RPS15A, NCOR1, EFNA4, BSDC1, DNAJC16, STRADB, PGM2L1, TLN1, FYB1, NDUFAF4, CDS2, PTGS1, IPO11, GDI1, LAMB2, RPL5, RPL9, EXOSC7, YWHAZ, SYTL1, LBH, ALDOA, MAPRE1, MAD1L1, PHC3, HIPK1, BBX, CD27, TUBB1, UNC13B, EGF, RPS18, RPS2, WIPF1, SLC40A1, CTNNA1, CEACAM6, TWSG1, RPL19, LOX, PCMT1, CD163, TRDMT1, STK40, TIGIT, CLASP1, RPL18A, MYH9, NUDT3, RPS27A, LYPLA1, NBR1, TCEA3, DEFA3, TMEM106C, EEIG1, CD83, PARVB, SPA17, PSAP, ADAM9, TENT5C, LYPD2, ARMCX3, SLC37A1, SLC24A3, RPS6, TBL3, IRAK3, CLTC, TANGO2, SNTB1, HPSE, CDC14B, RASA3, EIF3F, NIPAL3, BPI, GP1BA, CA1, MADD, MPZL3, RPSA, ATP6V0A1, TNS1, SKAP1, CAMP, HLA-E, VCL, ACTB, RPS15, TMBIM6, USP22, NLRX1, IFI27, CALU, CETP, GLUL, HLA-DRB1, PPM1L, F2R, ADAMTS2, IMPDH2, IL6ST, PRKCB, CEACAM8, G6PD, CMIP, SPARC, RPL3, SEMA4D, ASAP2, RFC1, RPL7A, LRP12, SNAP23, HSP90AB1, CERS2, VPS41, NDUFA5, SRPRA, IL1R2, CSRP1, PLAC8, HIPK2, TRAT1, PDE3A, TLR5, NTAN1, TNPO2, MTMR2, RPL18, TRAK2, SORT1, CIB1, DGKD, PCGF5, F13A1, MINDY1, ATP8A1, NSMCE1, SLC35A4, UBE2C, DSTN, VSIG4, RPLP0, GNB1, EMG1, PGLYRP1, ECE1, AKR1C4, SSB, PRMT2, WDR44, NDST1, RPS5, RPL13, SERPINF1, RHOH, AP2M1, PRKAA1, PIK3CB, CTSA, HLA-DPB1, ACTG1, CLCN3, NCOA3, TRAPPC2, ATP2A3, LRBA, NNT, FAH, MPL, RPS20, RPS3, EIF3K, ABCC4, NACA, ADAM10, LDLRAD4, HSPE1, SH3TC2, WFDC1, ZNF276, HINT1, LOXL3, FKBP5, RPS4X, BIN1, DIAPH1, RPL24, COXFA4, APRT, RPL7, JAM3, IFT122, AREG, UBASH3A, PRUNE1, GCNA, PRKACB, SUMO3, CD8B, EIF4G2, FLII, TMA7B, ARL14EP, TMBIM1, MKNK1, CORO1C, PHKB, ST6GAL1, LEF1, TCEAL9, ITGB7, IVNS1ABP, USP33, AGO2, TRIM28, RNASET2, MAOA, RPS16, PRKAR1A, MCUB, USP10, AMOTL1, NOSIP, KIAA1191, RPS14, PKHD1L1, CD109, PGGHG, TMEM167A, EEF1D, CD151, GCA, MAOB, BRCC3, RNF11, ARPC4, VPS26C, NDUFAB1, SPATA32, PTPRF, RACK1, MAPRE2, NEXN, TBC1D9B, RC3H2, YBX3, GNAQ, FAU, BEND2, SLC35E1, STK25, FERMT2, GUCY1A1, AZIN1, RNF6, F11R, ITGA2B, EIF4G3, MTMR12, SHOC2, TRMT112, VWA5A, MAGED2, CHRNA2, PAPSS1, DEFA4, C12orf43, GSN, NDUFB11, SLC2A3, NPTN, CD226, PGK1, CSDE1, NAPB, SEC23A, BCAP29, NHP2, TPT1, LCK, SIAE, DAAM2, ZNF101, PEAR1, S100A12, ARHGAP1, PROS1, MPHOSPH8, ABLIM3, ELOVL7, TAB2, RPL10, ANK1, ZNF692, C6orf62, PLAAT1, ANGPT1, TUBB, PYGL, SLC6A6, NID1, TOMM7, DCXR, NAGK, SRGN, THYN1, DENND4A, TTC28, ITFG1, GNG8, CALCOCO1, ITGB1, MAP2, KANSL3, MFAP3L, FAXDC2, VPS39, CD19, TBC1D13, TMSB15A, ATP6V1A, FABP4, ZER1, ARHGDIB, RPL14, SH3BGRL2, TPPP3, RAB27B, LTBP1, RPL11, CD3D, RPS12, KCTD20, CELF2, RPL41, SEPTIN4, HDGF, TTC7B, NSD2, SLC9A9, TRABD2A, LEPR, NDUFB2, EHD3, JAK3, GCSAM, GRAP, H2BC21, EIF3G, NCKIPSD, STON2, KLF11, LTF, ACSL1, TPCN1, SERF2, SYTL4, NBEAL2, AP2B1, ATE1, PKP2, ARPP19, TRIP12, CAP1, THAP7, DPYD, HTT, GNB5, RPS8, LGMN, SLA2, MCEMP1, RAB5B, PLXDC2, PFDN5, HAX1, PSTPIP2, STAT3, SELP, NCKAP1, PACSIN2, MFSD2B
Column: mmc6.xlsx-GBM-Table_S5_related_to_Figure_2_-_Differentially_expressed_mRNAs_between_healthy_donor_platelets_and_TEPs_of_individual_tumor_types

Genes (525): HLA-DPB1, PHKB, TRIM28, DUSP3, TRAPPC2, GUCY1A1, HLA-E, RHOH, SORT1, EFNA4, PLXDC2, MSN, LBH, LYPD2, EPS15L1, PLAC8, FSTL1, SHOC2, STK40, NSD2, TCF7, VCL, NCOR1, PRMT2, RPL3, TNS1, HINT1, PYGB, RPL13A, UNC13B, ACAP1, DEFA3, DLST, RPL19, AREG, MKNK1, DEFA4, ITGA2B, TLR5, FAXDC2, C12orf43, AMOTL1, RPS15, ATL3, PTPRF, TENT5C, RPLP0, ITGB3, SLC6A6, TTC28, ZER1, TWSG1, ABCC4, PCGF5, STOM, TRAPPC4, MOB1B, NDUFA5, DPYD, DIAPH1, CD84, LRP12, PAPSS1, USP10, TPT1, PARVB, GLUL, NPTN, FAR2, NDUFAF4, NLRX1, SKAP1, F11R, SEMA4D, CELF2, HIPK2, HSP90AB1, SPA17, ARF1, DGKD, NCOR2, DNM1L, CEACAM6, DOCK1, SERPINF1, GAPDH, TUBB1, LTF, NDST1, GNB1, KATNAL1, EXOSC7, PFDN5, SYTL4, SLC2A3, BIN1, ANO6, PKP2, SLC44A2, ATP8A1, PHTF2, CD19, HSPE1, GNB5, RPS3A, WDR44, AKR1C4, LOXL3, RNF6, PIM2, NCKAP1, CD8B, RPS4X, LRBA, ACSL1, WIPF1, ST6GAL1, RBM42, LGALS2, AK5, RPL18, DHCR7, RPSA, UBE3B, SUSD1, HPSE, ARMCX3, RPS16, SLPI, NDUFB2, MAOB, NEXN, HIPK1, ZNF101, TMEM106C, CD151, MYL9, NIPAL3, AZIN1, GP1BA, LDLRAD4, IPO11, PTGS1, AGO1, AP2B1, BBX, LY9, ABLIM3, ADAM9, EIF4G3, H2BC21, SRGN, DNAJC16, ACTB, PTPN12, IRAG1, KIAA1191, LEPR, APP, LTBP1, EIF3G, MYH9, TUBB, ARMC8, RPS14, SELP, HLA-DRB1, MPZL3, FYB1, IFI27, MFAP3L, UBC, SRSF6, CD3D, NAPB, PGK1, EEIG1, SUMO3, BEND2, BCAP29, NAGK, TIGIT, ADAMTS2, BSDC1, MFSD2B, UBASH3A, SPARC, ITGB1, SLA2, MADD, ARHGAP1, EEF1D, KCTD20, GCNA, KLF11, RFX3, FAU, NRDC, NDUFB11, TRAF3IP3, PPM1L, CD109, MCUB, MAN2A2, EEF1B2, MAPRE2, SLC35A4, TBXAS1, CLIC4, IVNS1ABP, ADAM10, CLTC, PCMT1, SAMD4A, ACTN1, WDR1, ATP6V0A1, LYPLA1, ZNF692, PHC3, FERMT2, PTPRA, C6orf62, PIK3CB, ELK3, SLC35E1, PRKACB, MINDY1, CERS2, MTMR2, ATP6V1A, CLCN3, NNT, LPP, DCXR, MPIG6B, NT5C2, USP33, CD27, SLC37A1, RPL10, RPS20, PKM, NCKIPSD, PYGL, ATE1, JAK3, DAAM2, DMTN, OGDH, S100A8, SH3BGRL2, RPL13, SNAP23, ELANE, DSTN, THYN1, MBNL1, PRKCB, SEC23A, MFN2, HLA-DMA, RPL6, RPS8, NCOA3, VPS26C, TMSB15A, TTC7B, RPL21, RNF11, EPS15, TBC1D13, SELENOH, PRKAA1, ANK1, MAD1L1, CEACAM8, TCEA3, TMBIM1, MMP8, PRKAR2B, CSDE1, IMPDH2, LTB, TIA1, MTMR12, PSAP, S100A12, TANGO2, EIF4G2, LOX, CHIT1, LRRFIP2, RPL9, CAMP, FAH, CHL1, SEC14L1, MPO, PROS1, EGF, SLC40A1, CDS2, RPL7, GNAQ, TNFRSF25, RPS15A, YBX3, ARHGDIB, TBL3, RABEP1, PEAR1, VWA5A, GRAP, EEF1A1, SSB, NDUFA12, SERF2, KMT2E, FABP4, ACTG1, PSTPIP2, SNTB1, RPL7A, RABGAP1, PACSIN2, ANKRD28, TRIP12, ELOVL7, CDC14B, GK, SLC9A9, ATG9A, THBS1, VPS39, TRMT13, RPL18A, GCSAM, CLASP1, EIF3F, RPL8, F2R, GSAP, RPS5, TMEM167A, SERBP1, PFKP, CMIP, RFC1, NUDT3, PTPA, CAVIN2, GNG8, PGLYRP1, GPBP1L1, EHD3, SYTL1, RAB5B, RHAG, USP22, ABCC3, RPS6, G6PD, ARPP19, CALU, CORO1C, VWF, PGM2L1, MAP2, GDI1, CCNG1, PKHD1L1, MAGED2, ALDOA, ANGPT1, STK25, CAP1, F13A1, STIM1, RPL11, PRUNE1, FASLG, ZNF276, WFDC1, NDUFAB1, RPS18, JAM3, TP53I3, TLN1, RPL24, BRCC3, KANSL3, IFT122, PGGHG, NBEAL2, IRAK3, DENND4A, ADAM12, CUX1, STON2, MPL, UBE2C, CDC42BPA, TRABD2A, PLAAT1, NHP2, TRDMT1, IL1R2, TCEAL9, CORO1A, SOD2, EMG1, EIF3K, BPI, GOLM2, MED12L, MAPRE1, FLII, STRADB, RPL5, PDE3A, ATP2A3, SIAE, ASAP2, CD226, TRAK2, TBC1D9B, MAOA, THAP7, RNF115, GUCY1B1, TAB2, CSRP1, RNASET2, TOMM7, PSMB10, ARL14EP, CETP, LGMN, FKBP5, COPA, RC3H2, COXFA4, MCEMP1, WASF1, MGLL, RPL12, COMMD6, TPP1, VPS41, CD83, IL6ST, TNPO2, ZNF367, CTSA, NACA, TMBIM6, COL6A3, SH3TC2, PRKAR1A, RPL14, RPS3, RPL41, MICU1, STAT3, TRMT112, VSIG4, APRT, CD163, NSMCE1, ECE1, CALCOCO1, NTAN1, AGO2, NBR1, RPS27A, RAB27B, ACSL4, MMRN1, ITFG1, RPS12, RPS2, CTNNA1, ITGB7, SRGAP1, HDGF, LCK, TPPP3, GSN, WBP1L, ARPC4, HTT, SPATA32, SLC24A3, PIK3CG, CHRNA2, CA1, GCA, SIPA1, SRPRA, KIFAP3, TPCN1, ID3, MPHOSPH8, HAX1, RACK1, NOSIP, ZNF185, S100P, TRAT1, YWHAZ, LAMB2, RASA3, SLC44A1, NID1, ALOX15B, VPS8, PCSK6, NDUFS5, RP2, LEF1, MARCHF6, AP2M1, CIB1, ARG1
Column: mmc6.xlsx-GBM-Unnamed_1

Paper: PMC4644263 (part 4 of 12)
